Paper: PMC12274853 (part 1 of 2)
Gene lists read by software from the paper's tables and supplementary files (Rummagene). Names were converted to human gene symbols, whatever the organism studied; row order is not kept.

Column: main.nxml-Table_1-mitoDEG
Genes (9): COQ7, COX5A, NDUFA5, NDUFS3, NDUFV1, NDUFV2, VDAC1, VDAC2, VDAC3

Column: mmc2.xlsx-DEGs_-_Genomic-Gene; mmc2.xlsx-DEGs_-_Genomic-Duplicates_removed
Genes (2068): A4GALT, AAK1, AAMDC, ABCA1, ABCA13, ABCA6, ABCB11, ABCC3, ABHD2, ABL2, ABLIM1, ABLIM3, ABO, ABR, ACACA, ACACB, ACADS, ACAP2, ACAT1, ACBD7, ACOT2, ACOT8, ACP6, ACSL1, ACTA2, ACTB, ACTG2, ACVR1, ACYP1, ADAM18, ADAMTS1, ADAMTS15, ADAMTS17, ADAMTS4, ADAMTS9, ADAMTSL2, ADAR, ADCY6, ADGRA1, ADGRB3, ADGRD1, ADI1, ADORA2A, ADRA1A, ADRB2, ADSL, AEBP1, AFAP1, AFDN, AFF2, AFF4, AGAP1, AGBL4, AGO3, AGPAT4, AHNAK, AHR, AIMP1, AK1, AK6, AK8, AKAP5, AKT3, ALDH18A1, ALDH3A2, ALG10, ALG12, ALKBH6, ALKBH7, ALOX5AP, ALPK1, ALS2CL, AMER1, AMMECR1, AMN1, AMOT, AMOTL1, AMPD3, ANAPC11, ANGPTL1, ANGPTL5, ANK3, ANKHD1-EIF4EBP3, ANKLE2, ANKRA2, ANKRD17, ANKRD28, ANKRD50, ANKRD54, ANKRD6, ANKRD9, ANKS1A, ANO6, ANOS1, ANTKMT, ANTXR1, ANXA6, AOC3, AP4B1, AP4E1, APBB2, APC, APCDD1, APCDD1L, APIP, APLF, APOA1, APOB, APOBEC3F, APOL6, APOO, AQP7, AQR, ARHGAP1, ARHGAP31, ARHGAP42, ARHGEF11, ARHGEF12, ARHGEF26, ARHGEF5, ARHGEF7, ARID1A, ARID3B, ARID5B, ARL10, ARL15, ARMC9, ARMH4, ARNT, ARPC5L, ARPIN-AP3S2, ARRDC1, ART4, ASAH2, ASB10, ASB2, ASCC3, ASPA, ASTN1, ASXL1, ASXL2, ATAD3A, ATF1, ATF2, ATF7IP, ATG2B, ATG4A, ATL3, ATP10D, ATP1B2, ATP2A1, ATP4A, ATP4B, ATP5F1D, ATP5F1E, ATP5IF1, ATP5MC1, ATP5MC3, ATP5ME, ATP5MK, ATP5PO, ATP6V0A2, ATP6V0B, ATP6V1B2, ATP6V1D, ATP7A, ATRNL1, ATXN1, ATXN7, ATXN7L1, AUH, AURKAIP1, AUTS2, AVEN, AXL, B3GNT5, B3GNT7, B4GALT7, BAALC, BAG4, BARHL1, BAZ1B, BBC3, BBLN, BBS2, BCAP29, BCAS3, BCKDHB, BCL2L11, BCL3, BCL9, BEND3, BGN, BHLHE40, BICRA, BKGD, BLNK, BLOC1S4, BLTP3A, BLTP3B, BLZF1, BMP6, BMPR2, BMS1, BNIP2, BOLA1, BRD7, BRIP1, BSCL2, BTBD7, BTG2, BTK, BTN3A3, BTNL9, C12orf56, C14orf132, C15orf61, C16orf95, C19orf12, C1GALT1, C1QB, C1R, C1RL, C1S, C1orf122, C1orf94, C2CD2, C2CD3, C3, C3orf18, C3orf70, C5, C5AR1, C5AR2, C5orf63, C6orf120, CA5B, CAB39, CACFD1, CACNA1C, CACNG5, CAD, CADM3, CAMK1D, CAMK2D, CAMSAP2, CAPNS1, CARD6, CARNS1, CASP10, CASP2, CASP3, CASP4, CASP6, CASS4, CATSPERB, CBL, CBX3, CBX5, CC2D2A, CCDC102B, CCDC106, CCDC158, CCDC28B, CCDC3, CCDC51, CCDC7, CCDC80, CCDC85B, CCL14, CCL2, CCL21, CCL5, CCN2, CCNL1, CCNL2, CCNT1, CCR4, CD163, CD180, CD209, CD274, CD37, CD4, CD44, CD53, CD68, CD83, CD84, CDC42BPA, CDH11, CDH23, CDH6, CDK1, CDK5RAP2, CDK6, CDK7, CDKAL1, CDKN1C, CDON, CDR2, CDYL, CEACAM19, CEL, CELSR2, CEMIP, CENPH, CEP89, CES1, CFAP251, CFAP44, CFAP58, CFAP77, CFB, CFH, CGNL1, CHADL, CHAF1B, CHAMP1, CHCHD1, CHCHD10, CHCHD2, CHD2, CHD4, CHD7, CHD8, CHGB, CHIC1, CHM, CHMP7, CHODL, CHPT1, CHST11, CHST12, CHST15, CHST2, CHST6, CHSY1, CIAO2A, CIAO2B, CIITA, CISD1, CLCN5, CLDN11, CLDN5, CLIC5, CLIP1, CLIP2, CLIP3, CLMN, CLMP, CLSPN, CLSTN2, CLSTN3, CLTB, CLU, CLUH, CMC1, CMC2, CNKSR3, CNNM2, CNOT1, CNOT4, CNR2, CNST, CNTLN, CNTNAP1, CNTNAP2, CNTNAP3B, COA1, COA6, COBLL1, COL12A1, COL19A1, COL1A1, COL1A2, COL3A1, COL5A1, COL5A2, COL6A3, COL6A6, COL7A1, COL8A1, COLEC12, COMMD4, COMMD8, COMTD1, COPA, COPB2, COPG1, COPS9, COQ10A, COQ3, COQ7, CORIN, COX14, COX16, COX17, COX4I1, COX5A, COX5B, COX6C, COX7A1, COX7C, COX8A, COXFA4, CPAP, CPED1, CPSF1, CPXM2, CPZ, CRABP2, CRADD, CREB3L2, CREB5, CREBBP, CREBZF, CRIPTO, CRISPLD1, CRISPLD2, CRLS1, CRYBG3, CRYM, CSF1, CSF1R, CSNK1G2, CSPG4, CSRNP2, CSTB, CTAGE1, CTDSPL2, CTSC, CTSK, CTTNBP2NL, CUL4B, CUX2, CX3CR1, CXCL2, CXCR4, CXXC4, CXXC5, CYBB, CYBRD1, CYCS, CYP39A1, CYP7B1, CYTH4, DAB2, DACT1, DAPK1, DAPK3, DCHS1, DCLK1, DCLRE1B, DCLRE1C, DCP1B, DCUN1D3, DDHD1, DDT, DDX10, DDX31, DDX6, DEAF1, DECR1, DENND11, DEPP1, DEPTOR, DGAT1, DGCR6, DGKH, DHRS4L2, DHX32, DHX33, DHX57, DIAPH2, DIPK1C, DIPK2A, DIS3L2, DISP2, DIXDC1, DKK2, DLK1, DMBX1, DNAH6, DNAH8, DNAJA4, DNAJC13, DNAJC19, DNAJC5B, DNALI1, DNHD1, DNMBP, DNMT3A, DNPH1, DNTTIP1, DOCK1, DOCK2, DOCK4, DOCK5, DOCK7, DOCK8, DOHH, DOK7, DPP7, DPY19L1, DPYD, DPYSL2, DPYSL3, DPYSL4, DSC1, DSEL, DSG2, DTHD1, DTNA, DTWD1, DTX3L, DTX4, DTYMK, DUSP16, DUSP26, DUSP28, DUSP6, DUT, E2F3, EBF2, EBLN2, ECHDC2, ECHS1, ECI1, ECM1, EDEM1, EDIL3, EDNRA, EED, EEF1AKMT2, EEPD1, EFEMP1, EFHB, EGR1, EGR2, EGR3, EHMT1, EIF4A2, EIF4EBP3, ELF4, ELK4, ELN, EMC6, EMC9, EML4, ENDOD1, ENDOG, ENPP1, ENTPD1, ENTPD6, EP300, EP400, EPB41L2, EPB41L5, EPCIP, EPHA3, EPHA4, EPPK1, ERC1, ERCC6, ERG, ERI3, ERICH1, ERV3-1, ESRRA, ETFA, ETV3, ETV5, EVI2B, EVL, EWSR1, EXOC4, EXOC6, EXOC6B, EXOG, EXOSC1, EXOSC7, EXT1, EXTL3, EYA1, EYA3, EYS, EZH1, F13A1, F2RL1, F2RL2, F5, FAAP100, FABP4, FABP5, FAF2, FAHD1, FAM107B, FAM114A1, FAM117B, FAM13A, FAM171B, FAM193A, FAP, FARS2, FASTK, FAT4, FBL, FBLN1, FBLN2, FBLN5, FBN2, FBXL4, FBXW4, FBXW9, FCGR3A, FCN3, FDX1, FERMT2, FGD6, FGL2, FHIP1B, FHL2, FIGN, FILIP1, FILIP1L, FKBP10, FKBP11, FKBP15, FKBP3, FKRP, FLI1, FLNA, FLNB, FMNL3, FMOD, FN1, FNBP4, FNDC3A, FOLR2, FOS, FOSB, FOXC1, FOXC2, FOXL1, FOXP1, FOXP2, FOXRED2, FPGT-TNNI3K, FRAS1, FRY, FRZB, FTO, FUZ, FXYD5, FYRD1, GAB2, GABRG3, GADD45B, GAL3ST4, GALNT5, GAN, GAP43, GARIN1A, GAS7, GATA3, GATAD2B, GBGT1, GBP5, GCAT, GCNA, GCSH, GDAP2, GDPD1, GET1, GFI1B, GFRA2, GGT5, GIMAP1-GIMAP5, GIPC1, GIT2, GLIPR1, GLIS3, GLRB, GLRX2, GMPPA, GNA12, GNA14, GNAL, GNAO1, GNAQ, GNG2, GNPTAB, GOLGA6L6, GOLGA6L9, GOLGA8A, GON4L, GON7, GPATCH2L, GPATCH8, GPN3, GPR135, GPR137, GPR34, GPR55, GPR82, GPRASP3, GPRC5C, GPT, GPX4, GREB1L, GREM1, GRIK3, GRIP2, GRK3, GSDME, GSTM5, GSTO1, GSTZ1, GTF3C4, GTF3C5, GTPBP1, GUCY1A1, GUCY1A2, GXYLT2, H1-10, H2AC6, H2AZ1, H6PD, HACL2, HADH, HAS2, HAT1, HAUS3, HAVCR2, HBA2, HBB, HBE1, HBG2, HCN4, HDAC2, HDAC9, HEATR1, HEG1, HELZ, HERPUD2, HES4, HEYL, HGF, HHAT, HHATL, HIBCH, HIGD1A, HIKESHI, HINT2, HIPK1, HIPK2, HIPK3, HIVEP1, HLA-DRB1, HLTF, HMGXB3, HMOX1, HNRNPA1L2, HNRNPA2B1, HOMEZ, HOOK2, HPR, HRH1, HS3ST1, HSD11B1L, HSPA12A, HSPA4L, HSPE1, HSPG2, HTR2B, HYDIN, IARS1, IBA57, ICAM1, ICMT, ICOSLG, ID4, IDI1, IDS, IFFO2, IFI44L, IFNLR1, IFT27, IFT81, IGDCC4, IGF1, IGF2BP2, IGFBP2, IGFBP5, IGFL4, IGHMBP2, IGSF10, IGSF3, IGSF6, IKZF3, IL17RA, IL1RAPL1, IL4R, IL6ST, INO80D, INO80E, INPP4B, INTS6, INVS, IQGAP1, IQGAP2, IRAG1, IRAK1, IRAK2, IRAK3, IRF1, IRX3, IRX4, IRX5, ISCU, ISOC2, ITGA11, ITGA2, ITGA4, ITGA7, ITGA8, ITGAV, ITGB3, ITIH4, ITM2C, ITPA, ITPR1, ITPR3, JAG1, JAK1, JOSD2, JUNB, KANK3, KAT6A, KAZN, KCNB1, KCNE4, KCNH3, KCNJ15, KCNJ4, KCNK1, KCNK17, KCNK3, KCNMB1, KCNN3, KCTD1, KDELR3, KDM2A, KDM3A, KDM4C, KDM5A, KDM5B, KDM6B, KDR, KGD4, KHDRBS3, KHSRP, KIAA0040, KIAA0232, KIAA0319L, KIAA1549, KIAA1671, KIAA1958, KIF13B, KIF16B, KIF26B, KIF5A, KIFC3, KIR2DL1, KIR2DL3, KIR3DL3, KIRREL1, KLF10, KLHDC8B, KLHDC9, KLHL11, KLHL18, KLHL22, KLHL34, KLHL40, KMT2A, KMT2B, KMT2C, KMT2D, KMT2E, KNL1, KRT10, KYNU, L1CAM, L1TD1, LAG3, LAGE3, LAIR1, LAMA2, LAPTM5, LARP4, LARP7, LASP1, LCNL1, LCOR, LCP1, LCP2, LDB1, LDB2, LDLR, LDOC1, LEPR, LGI2, LHFPL2, LIG3, LILRA2, LILRB5, LIMA1, LMCD1, LMNA, LMOD1, LMTK2, LMX1B, LNX1, LOX, LRFN4, LRP1, LRPPRC, LRRIQ3, LRRK1, LRRTM4, LSAMP, LSM5, LSM7, LSMEM2, LTBP1, LTBP2, LVRN, LY75, LYN, LYPLAL1, LYVE1, MAB21L3, MACC1, MACF1, MADD, MAFB, MAFF, MAGI1, MAGI3, MAK16, MALSU1, MAMDC2, MAML2, MANSC1, MAP1B, MAP1LC3A, MAP3K3, MAP3K4, MAP3K8, MAP4K5, MAP7, MAPK10, MAPK13, MAPK8IP3, MAPRE2, MARK3, MARVELD1, MATN2, MB, MBNL1, MBNL3, MBOAT2, MCCC1, MCEE, MCPH1, MCRIP1, MCRIP2, MDM2, MDM4, MDN1, MDP1, ME3, MED13, MED13L, MED15, MED30, MEF2C, MERTK, MET, METTL23, MFSD11, MICAL2, MICAL3, MICOS10, MICOS13, MID1, MINDY1, MINDY4, MIX23, MKNK1, MLF1, MLKL, MLLT1, MMADHC, MMP16, MMP19, MMP2, MN1, MNAT1, MOB3A, MOB3C, MOCOS, MORC4, MOSMO, MPC2, MPEG1, MPND, MPP3, MPZ, MPZL1, MRC1, MRPL1, MRPL12, MRPL13, MRPL23, MRPL33, MRPL34, MRPL41, MRPL52, MRPL54, MRPL57, MRPS12, MRPS18C, MRPS24, MRPS26, MRPS28, MS4A6A, MSH2, MSL2, MSN, MSR1, MTCL2, MTERF2, MTFP1, MTFR1, MTMR10, MTMR12, MTMR2, MTRES1, MTRF1L, MTX2, MUC20, MUC3A, MX1, MX2, MXRA5, MXRA7, MYADML2, MYBL1, MYC, MYCBP2, MYH10, MYH11, MYH6, MYH9, MYL3, MYO10, MYO18B, MYO19, MYO1D, MYO1E, MYO5A, MYOCD, MYOG, MYOM2, MYPN, MYRIP, MZF1, MZT1, MZT2A, MZT2B, NAA15, NABP1, NACA, NADK2, NALCN, NALF2, NAPRT, NAT14, NAV1, NAV2, NBAS, NBEA, NBPF10, NBPF12, NBPF14, NCF1, NCKAP1L, NCKAP5, NCOA3, NCOA5, NDEL1, NDST2, NDUFA10, NDUFA12, NDUFA2, NDUFA5, NDUFA8, NDUFAB1, NDUFAF1, NDUFAF3, NDUFAF6, NDUFAF8, NDUFB1, NDUFB2, NDUFB3, NDUFB4, NDUFB6, NDUFB7, NDUFB8, NDUFC1, NDUFC2, NDUFS3, NDUFS4, NDUFS6, NDUFS7, NDUFV1, NDUFV2, NECAB3, NEDD4, NEK6, NET1, NEURL2, NEXN, NF1, NFAT5, NFATC2, NFIA, NFIB, NFIX, NFKBIB, NFKBIZ, NGFR, NHSL1, NIN, NIPSNAP3A, NKAPL, NKD1, NKIRAS1, NKX2-5, NLRP1, NLRP8, NMD3, NME3, NMNAT2, NMRAL1, NMRK1, NNMT, NOAZFP, NOC3L, NOCT, NOL3, NOL4L, NOL9, NOPCHAP1, NOS3, NOTCH1, NOTCH2, NOTCH3, NOX4, NPC2, NPIPA1, NPIPB5, NPPA, NPRL3, NR1D1, NR2C2, NR2F2, NR3C1, NR4A1, NR4A3, NRAP, NRROS, NRXN2, NRXN3, NSD1, NSD3, NT5DC3, NT5E, NT5M, NTAQ1, NTMT1, NUBP2, NUDT16L1, NUDT22, NUDT8, NUFIP2, NUMA1, NUP153, NUP214, NXN, NXPH3, NYNRIN, OAS2, OAS3, OBP2B, ODF2, OGA, OLFML1, OLFML2A, OLFML2B, OR10G3, OR10H1, OR6C74, OR9G1, ORC4, ORC5, OSTC, OTUD5, OVCA2, OXSM, P2RX5, P2RX7, PABIR2, PABIR3, PABPC3, PABPN1, PAG1, PAPOLG, PARD3B, PARP14, PARVG, PBX1, PCDH17, PCDH19, PCDHB1, PCDHB12, PCDHB13, PCDHB14, PCDHB16, PCDHB3, PCDHB4, PCDHB7, PCDHB9, PCDHGA10, PCDHGA11, PCDHGA12, PCDHGA2, PCDHGA3, PCDHGA4, PCDHGA5, PCDHGA6, PCDHGA7, PCDHGA8, PCDHGA9, PCDHGB1, PCDHGB2, PCDHGB3, PCDHGB4, PCDHGB5, PCDHGB6, PCDHGB7, PCDHGC4, PCDHGC5, PCID2, PCK2, PCSK2, PCSK7, PDCD11, PDCD1LG2, PDCD5, PDE4A, PDGFRA, PDK3, PDK4, PDRG1, PDS5B, PDZD8, PECR, PEDS1-UBE2V1, PER3, PERM1, PERP, PES1, PET117, PEX16, PEX26, PEX39, PFDN6, PFKP, PGAP2, PGBD5, PGM2, PGM3, PHACTR4, PHETA1, PHF12, PHF3, PHF6, PHLDB1, PHLPP2, PHTF2, PHYH, PI15, PIANP, PIGS, PIK3C3, PIK3CA, PIK3CB, PIK3CG, PIK3R4, PIM2, PIP4K2A, PIWIL4, PLA2G4B, PLAT, PLAUR, PLCB1, PLCE1, PLCXD1, PLEKHG1, PLEKHG2, PLEKHJ1, PLEKHO2, PLGRKT, PLIN5, PLN, PLOD2, PLP1, PLPP1, PLPP7, PLPPR4, PLSCR3, PLSCR4, PLVAP, PLXDC2, PLXNA2, PLXNA3, PLXNA4, PLXNB3, PML, PNISR, PNMA2, PNMA6A, PNMT, PODN, POFUT3, POFUT4, POGLUT3, POGZ, POLQ, POLR2A, POLR2J3, POM121, POMC, POMP, POSTN, PPA2, PPDPF, PPHLN1, PPIL6, PPL, PPP1R12A, PPP1R14C, PPP1R18, PPP1R35, PPP1R3B, PPP2R1B, PPP4R3A, PRDX3, PRDX5, PRELP, PRICKLE3, PRIMA1, PRKAA1, PRKCH, PRKRA, PRMT2IP, PRMT3, PRMT5, PRODH, PROX1, PRPH2, PRR14L, PRR16, PRR5L, PRRC1, PRRC2C, PRRT2, PRSS2, PRSS3, PSD4, PSENEN, PSMA2, PSMB10, PSMC6, PSMD1, PSPC1, PSTPIP2, PTAFR, PTBP3, PTCH1, PTGES2, PTGES3L-AARSD1, PTGIS, PTGS1, PTGS2, PTHLH, PTOV1, PTPN14, PTPRA, PTPRK, PTPRZ1, PTRH1, PTS, PUS7L, PXK, PXMP2, QPRT, QTMAN, R3HDM1, RAB11FIP3, RAB31, RAB3D, RAB5IF, RAB8A, RABGAP1L, RAC2, RAD51AP1, RAD51B, RAF1, RAI1, RAI14, RALB, RALGAPA1, RALGAPA2, RALGDS, RAMP1, RANGAP1, RAP1GDS1, RAP2C, RAPGEF6, RARS2, RASA1, RASA2, RASA4, RASGRP4, RASSF2, RASSF5, RB1CC1, RBL2, RBM12, RBM15, RBM19, RBM26, RBM33, RBMS2, RBP1, RBPMS2, RBSN, RBX1, RC3H2, RCBTB1, RCC1, RDH13, RELCH, RELL1, RELN, REPIN1, RETREG1, RFFL, RFTN2, RGL3, RGS2, RGS4, RGS7BP, RGSL1, RHBDD3, RHO, RHOJ, RHOT1, RHOT2, RIC1, RIDA, RIMOC1, RIOK1, RLF, RND2, RNF103-CHMP3, RNF111, RNF115, RNF169, RNF207, RNF213, RNF214, RNF24, RNF38, RNF44, RNLS, RO60, ROMO1, RORA, RORC, RPAP2, RPL10, RPL31, RPL39, RPL9, RPLP1, RPRD2, RPS12, RPS13, RPS14, RPS19BP1, RPS21, RPS27A, RPS29, RRAGB, RREB1, RSAD1, RUFY3, RUSC2, RYBP, RYR1, S100B, S1PR2, SALL3, SAMD12, SAMD4A, SAMD9, SAMHD1, SAMM50, SASH1, SAXO6, SCAF4, SCAF8, SCAI, SCARA5, SCD, SCD5, SCHIP1, SCLT1, SCNN1G, SCOC, SCRN1, SDF2L1, SDHD, SEC24A, SEC24B, SEC24D, SEC61B, SEC61G, SECISBP2, SELE, SELENOH, SELENOK, SELENOW, SELL, SELPLG, SEMA3A, SEMA5A, SEMA6A, SEMA6D, SENP5, SEPTIN2, SEPTIN8, SERAC1, SERF1B, SERPINA1, SERPINB9, SERPING1, SESTD1, SETD7, SETD9, SETX, SEZ6L, SF1, SFRP4, SFT2D1, SFT2D2, SFXN3, SGSM1, SH3BGRL3, SH3BP1, SH3PXD2B, SH3RF1, SH3RF2, SHC1, SHTN1, SIAE, SIDT2, SIK2, SIRAL2, SIRT4, SIVA1, SKA1, SKAP2, SKI, SLC16A2, SLC16A3, SLC16A4, SLC16A7, SLC23A2, SLC25A25, SLC25A29, SLC25A30, SLC25A43, SLC26A4, SLC27A4, SLC29A1, SLC29A3, SLC2A3, SLC2A8, SLC30A2, SLC30A7, SLC33A2, SLC35C1, SLC37A2, SLC38A2, SLC38A7, SLC39A9, SLC4A4, SLC5A2, SLC5A3, SLC66A2, SLC7A5, SLC7A8, SLC9A1, SLC9A8, SLC9A9, SLFN5, SLIT3, SLN, SLX4, SLX4IP, SLX9, SMAD2, SMARCA1, SMARCD2, SMARCD3, SMDT1, SMG1, SMG7, SMIM11, SMIM20, SMIM5, SMN1, SMN2, SMOC1, SMPX, SMUG1, SMURF1, SMURF2, SMYD3, SNAI1, SNRNP25, SNRPB, SNRPE, SNRPG, SNTA1, SNTB2, SNURF, SNX29, SNX30, SNX33, SNX7, SOCS3, SOCS6, SOCS7, SORL1, SOS2, SOSTDC1, SOX10, SOX18, SOX9, SP1, SP100, SPACA9, SPAG16, SPARC, SPATA3, SPATS1, SPATS2L, SPEG, SPEN, SPG11, SPIN3, SPIN4, SPOCK1, SPON1, SPP1, SPRED1, SPRED2, SPRY1, SPSB1, SPTAN1, SRBD1, SRCAP, SRD5A1, SREK1, SRPX2, SRRM2, SRSF11, SS18L2, SSBP2, SSBP4, SSC5D, SSH1, SSTR2, ST3GAL4, ST3GAL6, STAB1, STAG2, STARD9, STAT2, STAT3, STC1, STEAP3, STIM2, STK10, STK17B, STK35, STK38L, STK4, STOML1, STOX2, STXBP1, SUCO, SUDS3, SUGCT, SULF1, SULF2, SULT1B1, SUPT20HL2, SUSD2, SVEP1, SYCP2L, SYK, SYMPK, SYNDIG1, SYNJ1, SYNPO2, SYT11, TAB2, TADA2A, TAF13, TAF2, TAF4B, TAGAP, TAGLN, TAOK1, TARBP1, TARBP2, TASOR, TATDN1, TBC1D15, TBC1D24, TBC1D7, TBC1D8, TBCK, TBL1X, TBX18, TBX20, TBX5, TC2N, TCAP, TCEAL9, TCF15, TCF23, TCF7L1, TCF7L2, TCHP, TEAD3, TECPR2, TEK, TENT5C, TERF2, TET2, TEX14, TEX2, TEX30, TFPI, TGFB2, TGFB3, TGFBR3, THAP9, THBS1, THBS2, THBS3, THNSL2, THOC2, THOC6, THOP1, THSD4, TIAL1, TIAM1, TIAM2, TIGD1, TIGD6, TIMM10B, TIMM17A, TIMM29, TIMM8B, TIMP1, TIMP2, TLE3, TLK2, TLN2, TLR3, TLR4, TLR7, TM2D2, TM2D3, TMA7, TMED1, TMEM106A, TMEM108, TMEM119, TMEM126A, TMEM131L, TMEM14B, TMEM14C, TMEM154, TMEM160, TMEM177, TMEM182, TMEM208, TMEM212, TMEM218, TMEM236, TMEM240, TMEM256, TMEM258, TMEM259, TMOD2, TMOD3, TMTC3, TNFRSF10C, TNFRSF10D, TNFRSF12A, TNFRSF13C, TNNT3, TNR, TNRC6B, TOMM7, TP53BP2, TP63, TPM3, TPM4, TPPP3, TPRA1, TPRKB, TPST2, TRABD, TRABD2B, TRAF5, TRAF6, TRAPPC11, TRAPPC6A, TRIAP1, TRIM25, TRIM59, TRIOBP, TRIP11, TRIP12, TRMT61B, TRO, TRPC4AP, TRPM6, TRPS1, TRPT1, TRRAP, TSC1, TSC2, TSEN2, TSHZ2, TSHZ3, TSPO, TSR3, TSSC4, TST, TTC21B, TTC3, TTC7B, TTF1, TTLL5, TTN, TUBA3D, TUBB2B, TULP3, TUSC3, TVP23B, TVP23C, TWF2, TXNDC11, TXNDC17, TXNRD2, TYROBP, UACA, UBA2, UBA3, UBA5, UBAP2L, UBE2B, UBE2D1, UBE2J2, UBE4B, UBL5, UBR2, UBXN1, UBXN2B, UBXN7, UCHL1, UCHL5, UCP2, UGGT1, ULBP3, UNC13C, UPF3B, UQCC6, UQCR11, UQCRC1, UQCRH, UQCRQ, UROS, USF3, USH2A, USHBP1, USP15, USP32, USP34, USP7, UTP15, UTP20, UTRN, UVRAG, VAMP1, VAT1L, VAV3, VBP1, VCAM1, VCAN, VDAC1, VDAC2, VDAC3, VIPR2, VIRMA, VPS13B, VPS13C, VPS13D, VPS28, VSIG4, VWA5A, WAC, WASHC5, WDR11, WDR20, WDR5, WDR76, WDR86, WHAMM, WIPF2, WNT2B, WNT9B, WSB1, WWOX, XKR4, XPA, XPC, XRCC5, XRN1, YEATS4, YIF1B, YLPM1, ZBTB11, ZBTB24, ZBTB37, ZBTB39, ZBTB8B, ZC3HAV1, ZCCHC7, ZDHHC13, ZDHHC17, ZDHHC7, ZEB2, ZFHX3, ZFP36, ZFP41, ZFP64, ZFPM2, ZFTRAF1, ZFX, ZFYVE26, ZKSCAN2, ZKSCAN8, ZMYM3, ZMYM5, ZNF107, ZNF112, ZNF141, ZNF148, ZNF274, ZNF292, ZNF318, ZNF331, ZNF397, ZNF398, ZNF426, ZNF430, ZNF444, ZNF445, ZNF473, ZNF484, ZNF490, ZNF510, ZNF519, ZNF524, ZNF543, ZNF551, ZNF557, ZNF57, ZNF573, ZNF578, ZNF579, ZNF586, ZNF587, ZNF589, ZNF592, ZNF621, ZNF625, ZNF630, ZNF641, ZNF646, ZNF652, ZNF660, ZNF678, ZNF680, ZNF682, ZNF688, ZNF717, ZNF732, ZNF75D, ZNF778, ZNF79, ZNF792, ZNF8, ZNF805, ZNF81, ZNF850, ZNF852, ZNF853, ZNF883, ZNF891, ZNF91, ZNFX1, ZNG1A, ZNG1B, ZNG1E, ZNHIT3, ZPR1, ZRANB3, ZSCAN20, ZSCAN30, ZSCAN31, ZSWIM6, ZYG11B

Column: mmc2.xlsx-DEGs_-_Epigenomics-Gene; mmc2.xlsx-DEGs_-_Epigenomics-Duplicates_removed
Genes (69): ACTG2, ADCY2, ADCY3, ARHGEF7, ATP2A2, BAIAP2, BDKRB2, BMP4, CFC1B, COL1A1, COMP, CTNNB1, DVL2, EDN1, EDNRA, EGFR, EMD, ENAH, EVC2, FGF2, FLNA, GJA1, GJA5, GNA13, GP1BA, GP1BB, GUCY1B1, HAND1, HAS2, HOXA3, HSPG2, ID3, ITGA2, ITGA3, ITGB7, ITPR3, LEF1, LEFTY1, MED13L, MYBPC3, MYH6, MYL12A, MYL5, NFATC1, NFATC2, NKX2-5, NR2F2, NRG1, NRP1, PAX3, PDGFA, PDGFRA, PFN3, PLA2G12B, PLA2G5, PTGIR, RAC3, SGCG, SLC2A10, SMAD9, SPDYA, TBX20, TBX5, TEK, TFDP1, THBS3, THBS4, TPM4, ZFPM2
